Paper: PMC6625186
Gene lists read by software from the paper's tables and supplementary files (Rummagene). Names were converted to human gene symbols, whatever the organism studied; row order is not kept.

Column: Supplementary_Data2.xlsx-Annotation-Input_ID
Caption: Supporting Data
Genes (236): ACTN3 ADAMTS18 ADCY10 ADGRV1 ADIPOQ ADRA2A ADRB2 AKAP11 AKAP13 ALOX15 ALOX5 ALPL ANXA6 APC AR ARHGAP1 ARHGEF3 ATP5F1E ATP6V1G1 ATP6V1H BDNF BGLAP BMP2 BMP7 BMPR1B CA10 CA8 CALCR CALM1 CASR CAT CCDC170 CCL2 CCN6 CCNE1 CCR2 CD200 CD40 CD40LG CER1 CIITA CLCN7 CLDN14 CLEC16A CLEC2D CNR1 CNR2 COL1A1 COMT CRHR1 CRTAP CSTA CTNNB1 CTSZ CYLD CYP17A1 CYP19A1 CYP1A1 CYP1B1 CYP24A1 DBP DCAF13 DCDC1 DECR1 DICER1 DKK1 DKK2 DMP1 ENPP1 ESR1 ESR2 ESRRA FABP3 FAM3C FDPS FGFR1 FGFR2 FGFRL1 FLNB FLT1 FOXC2 FOXL1 FTCDNL1 FTO FZD1 FZD6 GALNT3 GC GDF5 GHR GHRH GIP GIPR GPC6 GPER1 GSR GSTM3 GSTP1 HDAC5 HIF1A HLA-A HLA-B HMGA2 HSD11B1 HSD17B2 HTR2B IBSP ID4 IDUA IFIH1 IFNG IGFBP2 IL10 IL15 IL16 IL17A IL1A IL6 IL6R IL7 ITGA1 JAG1 LCT LEPR LHB LHCGR LRP1 LRP4 LRP5 LRP6 LTA LTBP2 MAP4K4 MARK3 MECOM MEF2C MEPE MGP MIMS1 MMP2 MMRN1 MSTN MSX1 MTHFR NELL1 NFATC1 NLRC5 NMU NOG NOS3 NOX4 NPY NR1I3 OXT P2RX4 P2RX7 PAPPA PBX1 PECAM1 PER3 PGR PIR PLIN1 PLOD1 PLS3 PON1 PPARG PRDM2 PRELID3B PRL PTCH1 PTH PTH1R PTH2R PTHLH PTMA PTN REL ROR2 RPL29 RSPO3 SAA1 SATB2 SERPINE1 SFRP1 SFRP2 SHBG SLC25A13 SLC6A4 SMOC1 SNCA SOD1 SOD2 SOST SOX4 SOX6 SOX9 SPARC SPTBN1 SQOR SRD5A2 SREBF1 STARD3NL TGFBI TGFBR3 THSD4 THSD7A TIMP1 TIMP2 TLR4 TMEM135 TMEM14A TNF TNFRSF11A TNFRSF11B TNFRSF1B TNFSF11 TRAM2 TRPS1 TRPV4 TSHR TUBA1B TWIST1 TYROBP VDR VEGFA VKORC1 VPS13B WLS WNK4 WNT1 WNT10B WNT16 WNT3A WNT7B ZBTB40
